Paper: PMC7899545
Gene lists read by software from the paper's tables and supplementary files (Rummagene). Names were converted to human gene symbols, whatever the organism studied; row order is not kept.

Column: oncotarget-12-379.nxml--CYP_isoforms
Caption: associated CYP enzymes that are important for the cancer drug metabolism is shown in **Table 3**  CYPs of clinical importance for cancer drug metabolism and clearance expressed in the GI tractCYP3A, CYP3A4IrinotecanDocetaxelCyclophosphamideCYP2B6CYP2C19CYP2C9CYP2D6CYP2J2DoxorubicinCYP2S1N-hydroxylamine drug 2-(4-amino-3-methylphenyl)-5-fluorobenzothiazoleCYP2W1
Genes (7): CYP2D6, CYP2B6, CYP2S1, CYP2J2, CYP2C9, CYP2W1, CYP2C19
